Source: Rummagene, which extracts columns of genes from supplementary tables. Genes are given as human symbols even where the study used another organism, and not in the table's order.

Genes (10): BCL10, EVPL, HCLS1, IL1A, LCN2, MARCKS, MEMO1, PIGR, RIGI, S100A9
Column: ao4c00042.nxml-Table_1-gene_name

Genes (10): ARHGEF7, ATE1, FBXO2, FSCN1, HSPA2, KRT13, KRT5, MYO1H, NEDD1, P3H2
Column: ao4c00042.nxml-Table_3-gene_name

Genes (10): AAMP, LCMT2, LRBA, OXR1, PREB, RAB23, RPL6, SLC44A2, SNRPB2, ZNF706
Column: ao4c00042.nxml-Table_5-gene_name

Genes (135): ADRM1, AIP, ALDOA, ANLN, ANP32A, ANXA3, ARAF, ARHGAP1, ARHGEF5, ATIC, ATP1B1, ATP6V1C1, BCL10, BCL2L13, BST2, CAD, CASP3, CCNB1, CCT6A, CCT8, CHMP5, CLIC1, CNOT11, DCTN2, DCTN4, DHPS, DR1, DUT, EEF1D, EEF2, EFL1, EGFR, EHD4, EHHADH, EIF2D, EIF4A2, ENSA, EPS15L1, EVPL, FH, FTL, FUBP1, GAPDH, GNPDA1, HCLS1, HOOK1, HSDL2, HUWE1, ICAM1, IDH3A, IFI35, IFIT3, IKBKG, IL1A, KIF14, KRT17, KYAT3, LAMC2, LAYN, LCN2, LDLR, LIG4, MARCKS, MBNL1, MCM3, MCM6, MEMO1, MRPL48, MRTFA, MTPN, MX1, MYH9, MYL6, N4BP1, NAP1L4, NASP, NDE1, NIBAN1, NLRP2, NPEPL1, OAT, PA2G4, PALLD, PDCD6IP, PEA15, PFKP, PGAM1, PICALM, PIGR, PML, PPP1R14B, PPT1, PRDX1, PRIM1, PRR3, PSMA1, PSMB5, PSMB7, PSMG1, PSMG2, PTBP3, PTGR1, RBL1, RBM4, RIGI, RNF123, RSPH9, S100A9, SCO2, SDC1, SERPINB2, SERPINH1, SGTA, SH3BP1, SMC6, SNX2, SOD2, STAT1, STX7, TFB2M, THOP1, TMEM51, TNS3, TPM3, TPM4, TUBB, TUBB4B, UBE2L3, UBXN1, UCHL3, UROD, WASF2, WTAP, ZNF573, ZNHIT2
Column: ao4c00042_si_001.xlsx-Table_S2-Unnamed_1

Genes (212): ABCD3, ACADVL, ACAP2, ACBD3, ACOT9, ACP1, ACSS2, ACTR1B, ADD1, AHNAK, AK1, AK4, AKR1A1, ALDH1L2, AMPD2, ARHGDIB, ARHGEF7, ASPH, ASS1, ATE1, ATR, BCAM, BLVRA, BLVRB, BMP15, BOD1L1, BRI3BP, CA2, CALU, CAPG, CAPN1, CARS1, CAT, CCDC137, CCDC50, CEPT1, CHLSN, CLPX, COPZ1, CRLF3, CRNKL1, CTNNB1, CTSD, CTSZ, CYB5R3, CYC1, CYCS, DARS2, DCAF7, DDX47, DKC1, DLD, DSG2, EHD1, EIF1AX, EIF3B, ELOB, EPB41L1, EXOSC1, EXOSC3, EXOSC9, FAM3C, FBXO2, FLNB, FSCN1, GANAB, GARS1, GFPT1, GGCT, GLUD1, GMDS, GNAI3, GNL2, GNL3, GOLGB1, GPD2, GPHN, H1-10, H2BC21, H4C1, HADHB, HCCS, HK1, HLA-A, HNRNPA0, HNRNPR, HNRNPUL2, HS1BP3, HSPA2, IARS2, IDH2, IGF2BP3, INF2, INPP5F, INTS9, IPO8, IST1, KDM5B, KIF23, KRT13, KRT15, KRT2, KRT5, LAMA5, LGALS3, LMAN1, LMAN2, LRRC59, LYN, MAGED2, ME2, MIEN1, MOGS, MRPL19, MRPS2, MYO18A, MYO1H, MYOF, NADK2, NARS1, NCBP1, NCEH1, NDUFA10, NDUFB5, NEDD1, NIPSNAP2, NIPSNAP3A, NQO1, NT5DC2, NUDT1, NXN, OSBPL3, P3H2, PABPC4, PAICS, PAPSS2, PCK2, PCYT2, PDCD2, PDE12, PDIA5, PDXK, PHKG2, PKP3, PLEC, PLOD1, PNPO, POLA1, POLD1, POLR2E, PPP2R5D, PRDX2, PRDX4, PREB, PRPF40A, PRPF8, PSMD6, PSMG4, PTGFRN, PTRH2, PYCR1, PYGL, QNG1, RAB1B, RAB2A, RAB6A, RAP2B, RAPGEF1, RBBP7, RBM28, RHEB, RPL27A, RPL34, RPN1, RRM2, RSF1, RTF1, S100A10, SBDS, SCRIB, SCRN1, SEC24D, SEC31A, SERPINB1, SERPINB6, SLC25A6, SLC7A5, SMAP1, SOAT1, SPTLC2, SRP72, SRSF4, SWAP70, TAP2, TBCB, TGM2, THEM6, THUMPD1, TIMM44, TJP1, TMEM258, TPD52L1, TRIM29, TRMT112, TXLNG, UBE2V1, UFL1, UGGT1, VTN, XPNPEP1, YARS1, ZCCHC8
Column: ao4c00042_si_001.xlsx-Table_S4-Unnamed_1

Genes (253): AAMP, AARD, ACAT1, ADAM10, ADCY10, ADISSP, ADK, AHCYL1, AHNAK, AKAP1, ALDH3A2, ALDOA, ALDOC, ANKRD13A, AP1M2, AP2M1, APOBEC3B, ARHGAP29, ARHGEF10, ASNS, ATP5F1D, BAG2, BAK1, BCAP31, BZW1, C11orf98, CACYBP, CAPN1, CARS2, CC2D1A, CCDC124, CCDC6, CCT6A, CDK6, CEP85, CHERP, CIP2A, CKS2, CLNS1A, CLTC, CMPK1, CNOT1, CNPY2, CORO1B, CORO1C, CORO7, CREB1, CRK, CS, CTPS1, CYFIP1, DCAF8, DDX41, DIAPH1, DLST, DPP9, DSC2, DSC3, DTYMK, EIF2A, EIF2S3, EIF4G1, EIF4G2, EIF5A, ERAP1, ETHE1, EXOC1, EXOSC6, EZR, FAR1, FBXO7, FDXR, FEN1, FKBP3, FKBP9, FSCN1, G3BP2, G6PD, GAK, GARS1, GBP2, GCSH, GET3, GLRX3, GMDS, GPKOW, GPRC5A, GSPT1, GUSB, H1-10, HARS1, HDHD5, HEXB, HNRNPU, HPRT1, HSP90B1, HSPA5, HSPBP1, IARS2, IGF2BP2, IGF2BP3, IKBKG, IL1A, ILF2, ILF3, INF2, ITGA3, ITGB1, KIF3A, LAMC1, LANCL1, LARP4B, LCMT2, LGALS3BP, LMAN1, LRBA, LRPPRC, LRRC1, LSR, LTA4H, LZTS3, MACROH2A1, MAEA, MAGED2, MATR3, MBD3, MDH2, MESD, MMP14, MOB4, MRPL2, MRPL53, MSN, MYL6, MYO5A, MYO6, NCBP1, NDUFS3, NENF, NIPSNAP2, NIPSNAP3A, NUCLEOLIN, NUDC, NUDCD1, NUDT21, NUP58, NUTF2, OAS3, OASL, OAT, OXR1, PA2G4, PAAF1, PABPC1, PABPC4, PCSK9, PDCD6IP, PDXDC1, PEBP1, PES1, PEX14, PFDN4, PGD, PLCG1, PLEC, PLP2, POLE, POLR2H, POP7, PPIB, PPM1H, PPP2R2A, PPP3CA, PRDX3, PREB, PRKAR2A, PRPF4, PSMA4, PSMB5, PSMB7, PSMB8, PSMC1, PSMD3, PTGFRN, QRSL1, RAB23, RAD23A, RAD23B, RBM25, RBM28, RBM43, RGL2, RHEB, RPL18A, RPL23, RPL24, RPL26, RPL3, RPL32, RPL38, RPL6, RPLP0, RPP40, RPS15, RPS16, RPS23, RPS24, RPS27A, RPS8, RSRC2, RUVBL1, SBNO1, SCRIB, SEC22B, SEPTIN8, SERPINC1, SLC44A2, SLIRP, SMC4, SNRPB2, SNRPE, SORD, SPAG7, SRC, SRFBP1, SRSF3, STAT6, STK24, STRN4, SUMF2, SUMO2, SYNCRIP, TACSTD2, TAGLN2, TAX1BP3, TDRKH, TGM2, THOC3, TM9SF4, TPM3, TRA2A, TRIM28, TRIM33, TRUB1, TXN2, UBAP2, UBE3A, UBQLN1, UBR5, UPF1, WDR47, ZFR, ZNF706
Column: ao4c00042_si_001.xlsx-Table_S6-Unnamed_1

Paper: PMC10975668
